Paper: PMC12784575
Source: Rummagene, which extracts columns of genes from supplementary tables. Genes are given as human symbols even where the study used another organism, and not in the table's order.

Column: 13072_2025_655_MOESM7_ESM.xlsx-Supplementary_Table_S1-Gene; 13072_2025_655_MOESM7_ESM.xlsx-Supplementary_Table_S2-Gene
Genes (1303): ZNF611, CEBPE, ZNF730, ZNF679, ZNF480, FEV, REST, RUNX1, JUND, ELK4, ZNF585B, RBAK, NCOR1, ZNF335, ZNF487, KLF17, RUNX3, KLF9, FOXD2, KLF11, CRX, VENTX, ZBTB8B, NFATC1, ELF1, SP3, ZNF44, KLF1, ZNF366, RORB, BARX1, VAX2, ESRRB, ZNF391, ZNF592, ZNF485, ZBTB11, ZNF785, RHOXF1, TPRX1, TFAP2A, AIRE, ZBTB14, ZNF133, PRDM13, ZNF662, EVX1, HOXD8, IRX2, NR5A2, ZBTB35, HLF, ZNF641, TFAP2D, ZNF134, CEBPD, NR2C2, EBF1, TBX19, ASCL4, TBR1, ZNF677, PTF1A, ZNF260, ZBTB41, STAT4, STAT1, ZNF699, MEF2D, GATA6, GSX1, POU5F2, ZNF74, TSHZ1, ZNF117, ERF, HMX1, ZNF711, ZNF814, CDX2, SOX18, ZNF114, ZNF219, PPARG, ZFP28, BHLHA15, ZXDA, POU6F2, ARID5B, PROP1, FIGLA, MEOX1, ZNF408, FOXD4L4, ZNF157, HMGA1, FOXC2, ELF3, GATA4, ZNF33A, ZNF581, ZNF83, HOXA4, ZNF398, BATF2, HMX3, ZNF675, ZNF623, NKX2-4, MEIS3, ZNF628, ZNF578, ZBTB7A, THRA, OTX1, ZNF572, GTF3A, SOX11, LHX9, ZSCAN31, ZNF211, HOXA1, KLF8, TFEB, ZNF845, MYB, NR0B2, FOXL1, RCOR3, SOX30, JDP2, RFX3, SP5, THAP10, SP8, TBX22, ZNF548, ZNF653, ZSCAN1, HSF4, NFAT5, KDM5B, FOXP2, NR1D1, SOX1, ZNF775, ZBTB26, HSF1, ZNF292, ZNF517, BARX2, ARID4A, ASCL3, FOXC1, ZNF500, CEBPG, DDIT3, ZNF383, ATF3, ZNF793, ONECUT1, DBX1, ZIC4, HEY2, ZNF222, SNAI2, ZNF707, STAT2, FOXO4, ZNF714, ARX, ZNF18, MEIS1, KLF16, FOXM1, ID4, PRDM6, CDX1, BBX, E2F2, ZNF776, GBX2, ZNF235, ZNF695, HOXC5, GLI2, GMEB2, PLAGL2, ZKSCAN8, ZNF687, ZNF771, HNF1B, ZNF41, E2F1, ZNF841, DNAJC2, ZNF180, ZNF354C, ZBTB40, HES7, ZNF85, SPIC, ZNF529, ZBTB44, KLF7, ZNF808, ZNF681, ZNF253, SOX6, ATOH8, ZNF561, ZNF16, STAT5A, LYL1, ZKSCAN2, HSF5, ZNF135, SP2, NRF1, ZNF285, ZNF24, ZNF708, MZF1, ZNF205, ZNF816, ZBTB7B, MAFA, ZNF555, ZNF600, ZNF84, MAZ, ZNF302, KLF4, IRX3, ZNF141, ZNF77, ZNF610, FOXL2, NFATC3, TWIST2, GRHL1, ZSCAN10, GZF1, TFDP1, THAP7, ZIC1, ZNF214, YY2, ZNF287, PLAG1, MITF, PPARA, ZNF669, NR2F2, HOXA7, PBX2, ZNF718, GLI1, POU3F2, NHLH1, IKZF1, ZIM3, MTF1, ZBTB47, GCM1, ZNF668, THAP2, E4F1, KLF12, ZSCAN30, ATOH1, EGR3, ZNF691, HIVEP2, FOXP4, ZFP3, ZNF213, PBX1, NFYA, ZNF175, MKX, NPAS1, FOXF2, HOXD10, HOXB8, ZNF655, LHX6, FUBP1, SMAD6, CUX1, MGA, HOXD11, ZNF527, ZNF607, HELT, PRDM14, TGIF2LY, TCF7L2, RBPJ, MYNN, TRPS1, FEZF1, TLX1, CDC5L, ZNF777, THAP11, POU4F1, MYF5, CLOCK, NFIX, NKX2-6, CPEB1, ZNF268, ZNF680, THAP9, RAX2, ZNF483, ZNF544, ZNF234, PRRX1, ZNF526, ZNF101, ZFP37, ELF4, MXI1, SMAD9, ATF7, FOXI1, ZNF429, EBF4, BSX, MEIS2, IRX1, ZSCAN21, HESX1, ZNF660, HIC1, ARID1A, TBX5, IKZF5, ZNF92, ZBTB48, TBX2, ZNF436, GATA2, DRGX, IRX5, KLF14, ZNF774, ZNF639, ZNF232, ZNF692, ZNF124, CREB5, ZSCAN16, GATA5, ZNF324, LMX1A, ZNF384, ZFHX3, TEAD2, SCRT2, ZNF182, RORA, MTA2, ZNF532, ZBTB7C, ZNF792, ZNF782, SNAI1, ZNF35, ZNF696, RUNX2, ZNF614, ZNF19, PURA, YBX3, ZNF491, RBPJL, ZNF541, SMARCE1, ZNF577, ZNF71, RELB, ZBTB24, PRDM10, E2F3, OVOL2, ATF1, ZNF419, ZFP91, ZNF304, TP73, ZNF28, ZNF507, ZBED4, ZBTB43, HAND2, IRF7, PRDM5, ZSCAN5B, NKX2-1, BACH2, DMRTC2, ESRRA, ZNF90, ATOH7, GATAD2B, ZNF789, ZNF670, ZSCAN20, ZNF322, ZNF33B, ZNF66, ZNF350, ISX, E2F7, ZNF860, RERE, SATB1, ZNF79, EHF, ZNF426, NR2F1, ZNF606, ZNF443, HOXA11, ZNF671, GSC, ZNF320, POU5F1, MTA3, IRF8, SRF, ZNF891, HLX, NFE2, SOX8, LHX3, ZNF99, ZNF404, ZNF155, KLF2, ZNF37A, MTA1, MEF2B, CIC, SOX9, NFATC2, GATAD2A, FOXJ3, HOXB2, TGIF1, ZNF773, E2F5, ZSCAN23, GABPA, ZNF625, GLI3, FOSB, SIX2, GSC2, POU2F2, IRF3, CEBPB, HOXA2, TEAD3, MLXIP, ZSCAN22, NKX6-1, ZNF519, SIX1, ZNF148, ZBTB33, EGR2, OLIG2, ZNF438, SOX14, ZNF594, ETV7, POU1F1, RREB1, ZNF586, ZNF701, BARHL1, SOHLH1, MSX2, NEUROD1, ZNF562, ZNF70, ZFY, ZXDB, ERG, ZNF267, ETV2, ATF5, ZNF264, TFAP2C, DUXA, ZFHX2, HOXB13, NHLH2, ZNF787, ZNF740, ZNF91, IRF5, EBF2, CREB1, TFCP2, NFYC, SREBF1, ZNF415, FOXQ1, LHX1, PROX2, NOBOX, ZNF536, NFKB2, ZNF689, ZNF329, ZNF575, NFYB, NR1D2, SMARCC1, SEBOX, ZNF140, ZFP90, HOXD13, ETV1, PAX1, RFX6, HLTF, ZFAT, HES3, ZNF248, FOXP3, ARID5A, FOSL2, ZNF441, ZNF567, FOXD4L1, FOXD3, TFEC, EMX2, HNF4G, MLXIPL, VEZF1, FOXN2, ZNF736, LBX2, PAX3, HNF1A, ZNF227, CREB3L3, HIC2, SATB2, FOXJ2, SMARCC2, ZNF549, ZNF479, ZBED1, ZNF200, ZNF22, ZNF770, NR2C1, ZNF746, ZNF414, RHOXF2B, ZNF121, ASCL1, PGR, TCF12, TWIST1, TBX15, FOXA3, ZNF749, ZNF813, BPTF, ZNF410, ZNF420, ARGFX, CREB3L2, HOXC13, ZEB1, TCFL5, TBX1, ZFP92, PAX8, GFI1B, BCL11A, HEY1, ZNF136, TFAP4, ZNF225, ESX1, SNAPC4, ZNF528, ZNF444, BHLHA9, ZNF382, FOSL1, PAX5, DLX5, HES1, ZNF516, NKX2-5, ZNF215, HOMEZ, ZNF7, FOXP1, PATZ1, BHLHE23, NFATC4, ZNF490, ZNF331, NEUROG2, CDX4, ZNF75A, ZNF550, FOXR1, NR5A1, LEUTX, IRF1, STAT3, ZNF768, ZNF254, ZNF32, THAP4, GMEB1, ZNF556, MXD1, THRB, MYCL, RFX2, ZNF169, DLX2, ZNF423, ZNF620, ZBED3, ZNF354B, TEAD1, ZFP82, ZFHX4, ZNF599, ZFP64, ZNF506, ZNF281, NR4A3, ETS1, HOXA10, NFIA, ZNF492, ZNF160, GATAD1, ZGLP1, NFIC, TLX3, HBP1, ALX1, TFCP2L1, MBD2, TEF, ATF6, CEBPA, POU6F1, ZNF45, ZNF484, HOXC6, ZFP30, ELF5, SOHLH2, ETV5, SP9, ZNF230, TBX4, ZIC3, ZBTB38, NFE2L2, ALX3, NFKB1, THAP8, ZNF829, ZFP14, DLX1, ZXDC, ARID4B, ZNF551, JUNB, ZNF589, ZIC2, ZNF446, HOXC10, ZNF565, PITX2, HOXB5, ZNF805, E2F8, ZNF43, ZNF467, ZNF616, NR1H2, FOXO1, DBP, ZNF569, PRDM4, THAP5, IRF2, ZNF672, NR4A2, PBX4, ZNF439, GRHL3, ZNF676, ZNF276, ZNF98, ZNF621, ZNF878, ZNF76, VSX2, RARA, MXD3, ZSCAN9, HEYL, ARNT, ZNF468, NR2F6, HMGA2, GLIS3, ESR1, MIXL1, ZNF354A, GSX2, EPAS1, HES4, ZNF226, ZNF14, ZNF334, ZBTB22, SCRT1, TCF15, OLIG3, ZNF394, ZNF674, ZKSCAN5, ZBTB16, ZNF250, MSX1, ZNF132, HOXB3, TSHZ2, ZNF229, ESR2, ISL2, VSX1, CXXC1, LHX8, MEF2C, GATA1, SALL4, TCF21, EVX2, ZBTB1, RELA, SMAD5, ZNF547, TADA2A, ZNF81, ZNF433, UBP1, MECP2, ZNF223, ZNF827, ZSCAN5A, USF1, IRF9, ZNF709, ZNF879, DNAJC1, PBX3, PROX1, FOXI3, ZNF347, FOXO3, MYOG, CREBZF, EN2, SALL2, ZNF823, ZNF300, MAFG, NR6A1, FOXB2, NFIL3, ZNF627, ZFX, ONECUT2, ZBTB49, SIX3, RXRG, NCOR2, ARID3B, ZNF530, ZNF732, ZNF836, CUX2, ZBTB42, ZNF80, ETV3L, ZNF585A, HMX2, BHLHE22, ZNF880, SHOX2, ZNF844, DPRX, MYF6, MYC, ZNF583, ZNF763, GLIS2, POU4F3, KDM5A, ZBTB6, FOXG1, NR1H4, ATF2, FOXA1, ZNF837, ZNF407, ZNF613, PAX2, CREB3, HSF2, LHX4, ZNF445, ZNF273, ELK3, ZNF432, ZNF239, FOXH1, YY1, ZNF454, ZNF397, BHLHE40, ZNF534, PRDM1, ZNF461, PITX3, SPI1, ZNF257, ZFP62, ZFP42, ZNF784, ZNF727, HMBOX1, CEBPZ, E2F6, ZNF543, HES6, CREB3L1, SREBF2, FOXK1, ZNF514, ZNF587, PKNOX2, ZNF282, PAX4, ZNF256, ZNF449, LHX2, NKX2-8, ZSCAN4, NRL, ZNF57, NKX3-1, ZNF582, ZNF48, HOXA6, HOXA3, ZBTB32, ZNF100, ZNF283, YBX1, ZSCAN29, ZNF521, RXRA, ZNF8, ZNF224, EGR4, HOXA5, ZNF208, ZNF343, ZNF266, TAL1, BHLHE41, NR1I2, ZNF497, ZNF430, FOXB1, BACH1, NFIB, POU4F2, ZNF34, JARID2, KLF13, ARNT2, SCX, HOXD4, THAP6, GRHL2, ZSCAN32, POU2F1, ZNF286A, HSFX1, ZNF142, ZNF416, ZNF579, NPAS4, HOXC8, ZIC5, ZNF418, CTCF, HOXA9, ZNF470, DLX3, PHOX2B, ZNF107, ZNF143, ASCL5, TEAD4, ZNF358, HSFY1, OLIG1, MAF, POU3F3, ASCL2, ZNF560, PAX9, FOXA2, SOX15, SHOX, ZNF786, ZNF518B, HOXD3, NKX2-3, AHR, ZNF705G, ZNF605, CTCFL, MAX, ZNF667, PDX1, ZNF568, ZNF345, ETV6, FOXN4, ZNF678, MAFF, KDM5C, ZNF615, TBX6, ZNF799, ZNF337, ZNF263, ZNF20, MIER3, ZNF546, NANOG, ZNF626, ZNF566, DBX2, PAX6, ZNF3, ZNF236, HOXB6, DMTF1, KLF5, GLIS1, EN1, SOX4, ZIK1, ZNF573, ZFP41, FOXR2, USF2, ZNF853, FOXD4, ZNF93, MYBL1, KLF3, ESRRG, SP1, NR0B1, ZNF772, ZNF460, NOTO, ZNF284, ZNF10, ZNF417, SOX12, ZNF181, PITX1, ZNF324B, RHOXF2, ZNF112, ZSCAN2, OTP, ONECUT3, FOXD1, FOXJ1, NFE2L3, ZBTB39, SOX17, TCF7L1, SP4, PAX7, ZBED2, HOXC4, FOXN3, SMAD3, RCOR2, HMG20B, MEOX2, ZNF649, ZNF682, ZNF440, ZNF311, ZNF362, MAFB, ZNF721, ZBTB21, ZNF697, DUX4, ZNF778, SOX10, ZNF184, FERD3L, STAT5B, ZNF189, WT1, ZBTB4, ZNF570, OTX2, KDM5D, BCL6, POU2F3, MIER2, ZNF26, DMBX1, GATA3, ZNF17, PHOX2A, ZNF700, ATF4, EGR1, TFAP2E, ZNF471, ZNF835, ZNF716, SIX4, ZNF737, ZNF571, ZNF154, ZNF174, HOXB4, REL, ISL1, NR4A1, ETV4, PRRX2, FOXO6, ZNF296, TAL2, TP63, SOX3, RXRB, ZBTB18, ZNF493, SPIB, ZBTB34, SRY, HOXA13, ZBTB17, ZNF595, INSM1, XBP1, MYBL2, RARB, ZNF564, ZBTB12, ZNF648, MYOD1, PRDM16, NFE2L1, OVOL3, ZNF212, YBX2, SOX7, HIVEP1, ZNF624, HOXD1, ZNF425, ARID3A, ALX4, ZNF791, ETS2, ZBTB45, NKX1-2, CREM, ZNF705D, EOMES, SMAD2, VAX1, ZNF177, HAND1, TBX18, MXD4, GFI1, NPAS2, OVOL1, ZNF563, SMAD4, ZNF629, ZNF665, ZKSCAN3, LEF1, RLF, DMRT2, IRF4, ZNF684, MESP1, ZFP57, HOXB7, ZNF333, ZNF584, ZNF275, TP53, ZNF559, ZNF431, ZNF764, TBP, ZNF552, HOXB1, ZNF658, ZNF274, ARID2, MLX, ZNF554, HIF3A, ZNF69, TBX20, ZNF652, RCOR1, SOX2, POU3F1, SNAI3, BARHL2, ETV3, PPARD, ZNF233, POU5F1B, LBX1, SOX21, PKNOX1, UNCX, ZSCAN25, RFX4, TBX10, RFX1, SPDEF, STAT6, TBX3, ZNF316, ZNF540, MEF2A, IKZF3, TFAP2B, GBX1, GCM2, NKX6-2, TCF3, ZNF765, HOXD12, E2F4, NKX3-2, OSR1, ZNF790, ZNF729, FOXN1, LMX1B, ID1, NR2E1, BNC2, SMAD1, ZNF513, ZNF221, MNX1, HINFP, TCF7, NR2E3, JUN, ZNF442, ZNF197, ZNF319, ZBTB20, FLI1, THAP1, ZNF644, DLX6, ELK1, VDR, ZFP1, FOS, PRDM2, RAX, NEUROD2, MECOM, ZNF502, HNF4A, SMAD7, CENPB, OSR2, ZNF780A, MSC, PRDM9, HIF1A, ZKSCAN7, ZNF597, ZNF2, ZNF251, ZNF766, TBX21, BCL6B, RORC, ZNF558, HOXC9, ZNF165, SOX5, HOXC12, NKX2-2, ZNF25, TFE3, MYCN, RFX5, ZNF30, HOXB9, GLI4, IKZF2, FOXF1, POU3F4, ZNF710, ZNF524, THAP3, ZNF596, HOXD9, DMRT3, ZNF780B, ZNF846, SALL3, FIZ1, NR3C1, ZNF195, AR, ZIM2, SOX13, ZNF557, ZFP2, KLF15, RARG, SPZ1, ZNF341, NKX6-3, ELF2, ZNF619, NEUROD4, ZNF705A, ZNF23, ZBTB37, PLAGL1, ARID1B, ZNF396, TGIF2LX, MNT, ZEB2, SALL1, ZNF735, TGIF2, ZNF510, DLX4, HES5, TCF4, IRF6, KLF6, ZBTB46, ZNF317, ZNF574, MIER1, ZNF761, DMRT1, HOXC11, HES2, NR3C2, NR1H3
